Source: Rummagene, which extracts columns of genes from supplementary tables. Genes are given as human symbols even where the study used another organism, and not in the table's order.

Genes (7): ACTA2 VIM FN1 COL1A1 CDH2 ACTB CCN2
Column: jbr-36-4-280.nxml--Gene_names
Caption: **Table 3**  Differentially expressed peptides in IUA and endometrial tissuesHBAMAP4HBBHBDCOX5ADESMPAIRBIF5A1PFD1H2A2BCNN1CO1A1CO1A2ZYXUCRILH1XLPPDNPEPPALLDA1ATGELSTRFEPSA7KPYM

Genes (13): COX5A PALLD HBD PFDN1 H1-10 ZYX CNN1 HBB SCN2A LPP DNPEP SERPINA1 MAP4
Column: jbr-36-4-280.nxml--Precursor
Caption: **Table 3**  Differentially expressed peptides in IUA and endometrial tissuesHBAMAP4HBBHBDCOX5ADESMPAIRBIF5A1PFD1H2A2BCNN1CO1A1CO1A2ZYXUCRILH1XLPPDNPEPPALLDA1ATGELSTRFEPSA7KPYM

Paper: PMC9376730
